Source: Rummagene, which extracts columns of genes from supplementary tables. Genes are given as human symbols even where the study used another organism, and not in the table's order.

Genes (22): FKBP1A PREP G6PD CETP GSTO1 F13A1 SIRT5 PRDX2 SORD PCTP CDA FKBP1B CMA1 FABP7 S100A9 GM2A GSTP1 PAK6 CD1A CTSB ME2 IMPDH2
Column: dddt-8-2555.nxml--Gene_symbol
Caption: In addition, DAVID analysis revealed overlapped molecular targets between XKB and probucol (**Table 4**)  Overlapped molecular targets between Xyloketal B and the synthetic lipid-lowering drug probucolCD1AFKBP1APCTPME2G6PDFKBP1BFABP7CETPPREPPAK6SIRT5PRDX2S100A9F13A1GM2ACMA1SORDIMPDH2GSTP1CDACTSBGSTO1

Genes (11): GM2A CDA LCK FABP7 GSTM1 LILRB1 GAPDH CETP CSF2RB PCTP PRDX2
Column: dddt-8-2555.pdf-4-Unnamed_0

Genes (13): BLVRB F13A1 ICAM2 HPN PAK6 CD1A GSTO1 CASP1 SENP1 FCER1A C1R HMGCR FKBP1B
Column: dddt-8-2555.pdf-5-CTSB

Genes (15): INS NHERF1 ME2 SIRT2 ODC1 B4GALT1 ELANE IMPDH2 FKBP1A TTR ALB CD2 RGS17 GSTP1 CTSD
Column: dddt-8-2555.pdf-6-Unnamed_0

Genes (10): LCN2 NNT HSP90AA1 CASP7 AKT2 S100A9 NQO1 EPHA2 NTRK2 PAK5
Column: dddt-8-2555.pdf-7-TNK2

Genes (12): ANG CD2 HSD11B1 LGALS4 MASP2 SHMT1 G6PD PNPO RFK BCHE IMPDH2 DPP4
Column: dddt-8-2555.pdf-8-Unnamed_0

Genes (10): CASP8 SULT2A1 CA12 BLVRB TP53 CRAT CA3 MAPK1 ANXA3 ACAT1
Column: dddt-8-2555.pdf-9-NTRK1

Genes (14): CSK SERPINA1 HADH PIN1 METAP1 SOD1 AMD1 FYN CX3CL1 PARP1 C1S GSTA3 ACP3 IL10
Column: dddt-8-2555.pdf-10-Unnamed_0

Genes (12): MTHFD1 TRAF2 IL1R1 PKLR INSR LPA DAPK1 MADCAM1 CLC IGFBP1 CYB5R3 CD81
Column: dddt-8-2555.pdf-11-GBA

Genes (12): LGALS7 OAT KIF11 PIK3R1 CASP3 AURKA YARS1 HDAC8 HGF AASDHPPT CD44 GSTM2
Column: dddt-8-2555.pdf-12-Unnamed_0

Genes (12): APRT BMP2 PPIB ACE COMTD1 PON1 PRKACA LTA4H TXN PLG LGALS3 LIMS1
Column: dddt-8-2555.pdf-13-IL4

Genes (12): GMPR2 GSTA1 ARNT CALM1 ALPP PDPK1 CLK3 NR5A1 KMT5A TNFRSF1A ASS1 AGXT
Column: dddt-8-2555.pdf-14-Unnamed_0

Genes (13): CRP ADH5 CRYZ DHFR ST14 TREM1 AKT1 HSD11B1 HEXA CA1 YWHAZ ADH1A ABO
Column: dddt-8-2555.pdf-15-JAK3

Genes (13): AHCY MAPK14 NTRK3 BMP7 DPEP1 KYAT1 CSNK2A1 PLK1 IMPA2 CA2 PDE4B QDPR NOS2
Column: dddt-8-2555.pdf-16-Unnamed_0

Genes (14): HMOX1 CBR3 CLIC4 KMT5A CDK2 HSD17B1 PDE4A SYK ADH5 SELE CSNK1G2 PDE4D ITGA1 GLO1
Column: dddt-8-2555.pdf-17-GSTT1

Genes (13): ADH7 PLAU FGFR1 MTAP GSS IMPDH1 ITGAL NQO2 PAK1 TPI1 ERI1 IGF1R CA2
Column: dddt-8-2555.pdf-18-Unnamed_0

Genes (11): REN PDHA1 TNNC1 SERPINA1 ADH1C PDK2 HDAC7 FGFR2 CFTR FBP1 AKR1C2
Column: dddt-8-2555.pdf-19-IMPA1

Genes (16): NEU2 ATIC GSTT2B EGFR ARG1 F2 MMP3 PPARG TPH1 RFK GSK3B SRC FOLH1 ALDH2 MPG PAH
Column: dddt-8-2555.pdf-20-Unnamed_0

Genes (14): RPS6KA1 F7 GSTZ1 GLA PIM1 BHMT TAT CTSG CRABP2 ADH1B F10 PNP ACE2 PADI4
Column: dddt-8-2555.pdf-21-RAC2

Genes (13): TTPA PGA4 BCKDHA CHEK1 LDHA HPGDS PYGL PROCR AKR1B1 KLKB1 ANXA5 MMP8 MMP7
Column: dddt-8-2555.pdf-22-Unnamed_0

Genes (12): COMT LDHB SULT2B1 HRAS HDAC4 AKR1C2 KCNAB2 METAP2 MIF GSTM4 WARS1 NQO2
Column: dddt-8-2555.pdf-23-ADAM33

Genes (10): RHOA POR PROC RXRB RAC1 MGMT AKR1C1 MMP1 JAK2 MAPK10
Column: dddt-8-2555.pdf-24-Unnamed_0

Genes (13): ESRRG USP14 ESR1 GSR OTC HSPA1A FABP4 TYMS HSD17B10 MKNK2 TK1 AKR1B1 MDH2
Column: dddt-8-2555.pdf-25-MME

Genes (13): SHBG CLK1 PLA2G2A CBS AKR1C1 PPARD NAT2 EPHX2 SERPINE1 GLTP MAPKAPK2 SDS GATM
Column: dddt-8-2555.pdf-26-Unnamed_0

Genes (11): BCAT2 RARA TOP2A PYGM F9 PPARA ITPA TYMS PDE5A GNMT PPARG
Column: dddt-8-2555.pdf-27-AKR1C3

Genes (12): PRDX2 FABP7 SIRT5 PREP FKBP1A ME2 PAK6 CETP PCTP G6PD CD1A FKBP1B
Column: dddt-8-2555.pdf-33-Gene_symbol

Genes (11): GM2A CDA GSTO1 SIRT5 S100A9 GSTP1 CTSB CMA1 IMPDH2 F13A1 SORD
Column: dddt-8-2555.pdf-34-Unnamed_0

Paper: PMC4271727
